Gene lists read by software from the paper's tables and supplementary files (Rummagene). Names were converted to human gene symbols, whatever the organism studied; row order is not kept.

Genes (8): TPH2 TAC3 CRH TH NPY POMC TRH CARTPT
Column: v1.xml-Table_1-mRNA

Paper: PMC2873573
